Gene lists read by software from the paper's tables and supplementary files (Rummagene). Names were converted to human gene symbols, whatever the organism studied; row order is not kept.

Genes (7): CCL2, CXCL10, IL10, IL17A, IL2, IL4, IL6
Column: mmc1.docx-0-Cytokine

Paper: PMC12221840
